Gene lists read by software from the paper's tables and supplementary files (Rummagene). Names were converted to human gene symbols, whatever the organism studied; row order is not kept.

Genes (88): ALK, APC, ARAF, ARID1A, ARID1B, ARID2, ATM, AXIN1, AXL, BAP1, BARD1, BLM, BRAF, BRCA1, BRCA2, BRIP1, CDKN1B, CDKN2A, CDKN2B, CEBPA, CHEK2, CIC, CTNNB1, DDR2, DNMT3A, DNMT3B, FANCA, FANCC, FAT1, FGFR1, FGFR2, FGFR3, FGFR4, HRAS, JAK1, JAK2, JAK3, KDR, KIT, KRAS, MAP2K1, MAP2K2, MAP3K1, MET, MLH1, MSH2, MSH6, MUTYH, NBN, NF1, NOTCH1, NOTCH2, NOTCH3, NOTCH4, NRAS, NTRK1, NTRK2, NTRK3, PALB2, PBRM1, PDGFRA, PDGFRB, PMS2, PTCH1, PTEN, RAD50, RAD51C, RAD51D, RB1, RBM10, RET, RNF43, SF3B1, SMAD2, SMAD3, SMAD4, SMARCA4, SMARCB1, SOX9, SUFU, SYK, TET2, TGFBR1, TGFBR2, TP53, TSC1, TSC2, U2AF1
Column: 12967_2023_4742_MOESM1_ESM.xlsx-Sheet1-Gene
Caption: mutation was determined to be deleterious or benign by Polymorphism Phenotyping v2 (PolyPhen-2) system [**1**]  Additional file 1. Raw Data 1_Annotations of mutations

Paper: PMC10691048
